Gene lists read by software from the paper's tables and supplementary files (Rummagene). Names were converted to human gene symbols, whatever the organism studied; row order is not kept.

Genes (1673): LIF, TBP, UBQLN2, SMURF2, GSK3A, XRCC5, ACAT1, PRCP, KTN1, IMPA1, BIRC5, FOXO3, ATP5F1D, ZBTB24, NSD1, SMARCA4, CASC3, DNAJB12, KDM5A, PWP1, ABCA5, BMI1, SIRT5, PRSS23, RFC5, DDOST, KIF14, ARPP19, PPP1R8, ASCC3, MCUR1, GALE, ARFIP2, KEAP1, HOXA10, AHCY, TUBB6, ZW10, MCM3, GRWD1, ELAVL1, CSNK1D, USP16, ADA, SLC35F2, ATF4, DNAJA3, MGLL, GLI3, DCXR, RBM15, PSIP1, PXMP2, EIF2AK3, AFF1, ADAM10, POLR2D, RALBP1, CARMIL1, RNPS1, EPAS1, CDK2, LYN, VDAC1, TCTA, WRN, FANCG, NCOA4, MLST8, MLH1, DDX5, IFNGR1, HDAC4, CPSF4, TLK2, CTSL, STK39, TLCD3A, AKAP9, PRKDC, NENF, STK25, SENP6, FLT3, REL, MCTS1, IQGAP1, MRPL19, RNH1, SLC16A1, AKR1A1, CTSB, FBXO5, IGFBP4, WASHC4, AURKA, STX1A, KCNG1, MYO10, PAFAH1B2, SNX11, BRPF1, PYGL, RAF1, HMOX1, GPR31, GSR, UBE2A, ZER1, ATR, CDX2, GM2A, VAPB, MAPK14, PHKA1, PPIC, FOSL2, VRK3, VAV3, EZH2, TIMP2, ATF2, ATF3, SLC25A22, ACSL1, LASP1, ETFB, TEX10, LYPD3, PAICS, RABGGTA, SLC2A1, LOXL1, MSRB2, FOXJ3, CA2, EVL, NDUFB6, EIF2AK2, H2BC21, AARS1, OAT, UCK2, HSPA9, UBAP2L, AP4S1, ZFP36, WWOX, ENOPH1, ATP1A3, CBR1, TNFRSF1A, SLC16A6, SMAD2, DVL1, RAB21, TSPAN6, SUPV3L1, JMJD6, CRK, CDCA8, MAX, SULT1A1, TXNRD1, DPH2, GATA3, CLK2, ETFA, SRPRB, SUZ12, DIPK1A, MLEC, SMYD3, PDS5B, BUB1, PPP1R14B, CCDC92, SYPL1, NUDT9, ALDH7A1, RBM6, UBE2L6, DDIT3, KAZALD1, VKORC1, POR, MAN2A2, SUCLG2, TXNDC9, GRB10, DRAP1, GFPT1, PLAU, IFRD2, TMEM127, MAPK1, FBXL12, FAF1, TBCB, PTK2, RAP1A, TDRD3, DHCR7, SAP18, UBASH3A, AURKAIP1, ANXA7, SLC36A1, PTPRK, NLK, MED28, DHCR24, TBX3, XBP1, SQLE, ACD, GFOD2, FANCA, RIDA, SSBP2, CNOT4, EXOSC4, TIMM17B, PDGFRB, UVRAG, CDA, ANXA5, TENT4A, UBE2E3, ABCB7, AK2, CHEK1, PSMD5, CCT7, PACSIN3, CDKN2C, TCERG1, ATP11B, MTHFD1, POU2F1, JUN, DCUN1D4, SIAH2, PPP1CC, DPF1, GSTT1, HSD17B11, GET1, CBS, MAPK3, GNPDA1, P4HA2, ECH1, TIAM1, ATG3, KLHL21, SC5D, GLIS3, EPB41L4B, COQ8A, CALCOCO2, VPS8, VGLL4, SQSTM1, CANT1, G6PD, TRIB1, ABCC10, PUF60, NQO2, SRP14, AGL, DMAC2L, ELP1, TCFL5, RTCA, CTNNB1, E2F5, INPP4B, ZNF672, SMAD4, TNKS2, GPRC5A, RAP1GDS1, GTPBP8, EXT1, ITGAE, GPRC5C, JOSD1, DERA, SLC27A3, NUP88, CPE, CEBPZ, CREG1, CEP162, MSMO1, GFOD1, CHN1, SLC35A3, DCTD, ME2, GSTM1, HAT1, AKT2, HOMER2, PPP2R1A, PUS10, SH2B3, TGFBR1, LRRC32, GLUD1, SCRN1, NET1, TPR, GPC1, ARHGAP1, FYN, CTLA4, RAE1, PLSCR1, WHRN, SH3BP5, ALMS1, PIK3CB, MSX1, LAMA3, PPP2R5A, MELK, USP6NL, IMPA2, EED, NSDHL, FUT2, PANK2, CTNNAL1, ACADM, SETD1B, CTSD, E2F6, DDX42, SRRM1, PRKAR2A, FDPS, CYP1B1, PBX1, PMF1, ELOVL6, SETDB1, CIRBP, PPP2R3C, NRIP1, SHH, TP53, IRS2, PPP3CA, NOLC1, BRCA1, SIRT1, TIMELESS, PMM2, APPBP2, HEY1, ALDH3A2, POLR1C, RBBP6, MTF2, PLEKHM1, NISCH, PRAF2, MET, E2F3, DDR1, MTX2, PKN2, MAP2K1, KIFBP, NUDCD3, NIT1, LCN2, WASHC5, SPECC1L, RPS6KA1, NPDC1, CROT, RRAGA, HS3ST3A1, ATG5, CEBPA, CEP55, ST3GAL5, NDUFA5, DENND2D, AKAP8L, CDH3, FHL2, CTBP1, CREBL2, AKR7A2, STAMBP, METTL1, VDR, ZNF331, DNAJB6, ATP6V1F, NTRK3, BNIP3, HADH, JAK3, PHB2, TFF1, IL13RA1, ERCC6L, NOTCH2, STIMATE, KCTD2, BCKDHA, CNDP2, CEACAM6, FCHO1, CHRM3, DUSP14, ADRB2, RARA, TIMM9, RAB27A, TBXA2R, ILF3, RALA, SH3GL1, MAPK13, ZNF768, GNA11, YY1, DNTTIP2, CMPK1, GSTP1, MAP4K4, CFLAR, CASK, FUT1, ATP1B1, FKBP1A, HSPD1, SLC75A1, RSU1, NFKB1, ADAR, ECD, CTNND1, NFE2L2, CSNK2A1, UBE2D1, INPP1, SCNN1A, NFKBIA, FPGS, CD320, PDS5A, ESR1, COQ3, ABCF3, KCNMA1, PKD1, IKBKB, HDAC1, DEK, LGMN, DLGAP5, NEK4, SCARB1, BRCA2, DYRK3, NFIL3, ACLY, P4HTM, UQCRFS1, ADNP2, ADI1, MTOR, FAM114A2, NTAN1, ADSS2, RAB3GAP1, PAFAH1B1, DOK4, GMEB1, DR1, KRAS, MBNL2, VPS28, PRKCD, TGFB1, DENND1B, HMGCS1, SMC1A, SHMT2, PNKP, NNT, RRP1B, RPF1, IDE, CPNE3, HDAC2, EIF4A2, AKR1C3, SLC2A6, LRP4, ALDH6A1, SMG7, GMNN, FSD1, SOD1, RPL39L, ZNHIT3, CCND2, PCCB, CCND1, CSRP1, PSMG1, MRPL12, BLCAP, BCL2L1, TSPAN4, DDIT4, CNPY3, TP53BP1, PRKCH, RRM2, PREB, LHX3, GSK3B, SWAP70, BRD3, COX4I1, SMAD6, GOT1, HMGCR, PIK3R1, PSMB2, RALB, NOL3, THBS1, BPHL, ADGRA3, PCNA, IER3, AKT1, SRSF3, CCNB2, KLHDC2, RNMT, NDFIP1, UTP14A, NSFL1C, RRP8, ID2, CDCA4, RFX5, RIOK2, LRRC18, ABCC5, FGFR3, PAK4, POLR3B, CGRRF1, FASTKD5, GNB5, ARID5B, HYOU1, DYRK1A, UBE3C, IL6, TCF12, SKP2, RBKS, BDH1, HSPA8, ZGPAT, TCEA2, EPRS1, ST7, AKR1C1, CYB5R3, PUS7L, FAM3C, NF2, GLRX, USP20, MPL, TXNL4B, EFNB3, EPB41L2, ABCA3, AREL1, COG7, LGALS8, PLK2, PDXK, SUFU, SERPINE1, AFG3L2, HACD3, SLC11A2, IRAK1, RORC, PKIG, PIGK, S100A4, NUSAP1, SLC5A6, NONO, GMDS, TP53BP2, PRR15L, UBL5, COG2, ISOC1, SCCPDH, RAD1, PRKCE, BCAT2, TOPBP1, SDHC, DNAJB1, PSMD1, ZNF217, SYF2, SOX4, RB1, ALDH1A3, TRIM2, EPN2, POLG2, BAG1, MAP7, RBM34, SYK, CBFB, SNX17, SRF, SIRT2, GTF2E2, CD58, DLD, PLPP1, LIMK2, NCF2, CHMP4A, PRR7, RAC1, PGRMC1, YTHDF1, EIF2B5, NUP133, DYNLT3, PAFAH1B3, ITGB5, RPS6KB1, TOP2A, SKIC8, PRPF4, RUVBL1, ZNF134, TAOK3, XPNPEP3, USP14, PTCH1, XPNPEP1, RFC1, MBNL1, MBTPS1, NDUFA2, NQO1, HERPUD1, ZMPSTE24, POLA2, CDKN1B, PLCG1, DUSP22, PTPN11, ADCY9, MYC, ORC1, CDKN1A, PPOX, MAPKAPK2, NCOA3, SGCB, SMC4, ALDH5A1, KIF5C, HK1, FASN, PARP2, ABHD6, TFAP2A, CERK, BRD4, ZBTB35, ABL1, VHL, ACO2, CDK8, CCNA2, USP12, NUDT6, NT5DC2, SLC29A2, FAS, MYBL2, PMPCB, LYPLA1, PLS1, PMAIP1, IMPDH2, CDKN2A, DHFR, HDGFL3, ARID4B, NDUFA3, PRKCZ, DUT, HERC6, CD83, CDT1, PMS1, SLC35A1, ASAP2, COASY, TFE3, LAMTOR3, DCTN6, MGAT4A, OXA1L, EPS8, EPHA2, GMEB2, BLTP2, ZBTB5, DNAJB2, ERBB4, IGF2R, PER2, PPARG, TSC1, TIPARP, NBN, P2RY2, CD99, ERCC5, H2BC5, HSPB1, CTSV, BICRA, ILK, FOXP3, STX4, MYD88, PUM2, NFYB, BID, RPA3, SMC3, MED1, PLP2, NUCB2, MEST, GATB, IL1RAP, TMEM154, ANKRD49, BMPR1A, EP300, GATA2, SDHB, GGPS1, EML3, PNP, SDHD, STAT1, RPS7, RPIA, MYCBP2, TLE1, ZDHHC6, SCP2, ST6GALNAC2, COG4, RPS6KL1, CASP8, TRIM24, SOCS2, CCNE1, AATF, EWSR1, NPEPL1, TSPAN8, NOD1, ARNT, TMEM97, RPA1, DHPS, PPP2CA, IPO13, USP7, CDC25B, MEGF9, LIG1, NF1, LCK, CCP110, CXCL8, TTF1, HTATSF1, CHUK, RAD9A, GOLT1B, ARNT2, HSPB8, RPS6, NGRN, RTN2, KDR, UTP18, HSPA14, PTEN, DCPS, ATIC, TNFAIP3, PDGFRA, C2CD2, ABL2, SFN, SHC1, CACNA1C, RHEB, CREBBP, CAST, GDPD5, TARBP1, CREB1, STUB1, PRPF6, SPAG7, CALM2, RPN2, SRSF4, TCF7L2, CHMP6, ALDH9A1, LYRM1, SNX2, ARG1, RAD23B, S100A13, ALAS1, PIK3C2B, TUBB3, CHD8, IGHMBP2, CREM, PHF2, GPATCH8, PJA1, PTPN12, CDK1, KIF20A, TLE5, CLSTN1, ADH5, PEX11A, PML, HAX1, MAP2K2, ENOSF1, PSMD4, PAF1, SMNDC1, C2CD5, EGF, AXIN1, TOR1A, CHAC1, POLR2K, B4GALT4, ID1, HMGA1, GPR137, SIK1, PRKAR1A, CBR3, BCL2L13, HLF, CENPE, ATP1A1, TPI1, CS, PPARD, YBX3, ANKRD10, HRAS, ESRRA, KLHL9, NCOR2, NRAS, SRSF8, LRP10, DNAJC1, ZNF669, EIF4EBP1, DNAJC12, POLA1, CD44, MED7, XPO7, BAMBI, CORO1A, PRKCI, MAPK9, SP140, TYK2, ABCC4, HEATR1, SULT1A2, ADAT1, RRS1, JAK1, SNRPD1, STXBP1, TOMM22, SMARCD2, TSKU, SP3, CCDC86, ICAM3, TWF2, CAMSAP2, ITGB1, MVP, TBC1D15, ZAP70, PPIE, TMEM174, CYTH1, C2CD2L, GYS1, CAT, TPD52L2, PAN2, SCYL3, EIF4B, EBNA1BP2, HOXA5, GTF2I, IL4R, TARS1, HIGD2A, STAM2, CHERP, FBP1, LDHA, TES, AKAP11, DDX49, TUBB2A, DDB2, PCM1, NR1H2, LSR, TSEN2, ELF4, CDK5, LAMB1, UBR7, SLC1A4, CLPX, POLE2, CLTB, IFIT5, SOS1, TGDS, LBR, ENTPD6, CISD1, TLE3, LSS, IARS2, RPL7, MYCBP, SPEN, DHDDS, FGFR2, ATF5, YWHAH, SMARCB1, FKBP4, ORMDL3, COX7B, PREP, MRPL18, STK17A, BACE2, ABHD4, CSNK1E, HSP90AA1, PHGDH, RRP12, KCTD5, RELB, FIS1, LRPAP1, CLK4, OXTR, RAB1B, LSM6, FAH, TBX2, MAN2B1, CSNK1A1, PTPN2, SOAT1, WNT10B, PLAUR, NR1D2, GGCX, ACAA1, EIF2B3, CRTAP, TOP1, TRAPPC3, PKM, KDM5B, SLC7A5, IRF3, DSG2, WNT1, TMED10, FABP4, NUP62, INSIG1, GRB2, SFMBT1, AMDHD2, BBS9, ATP6V0B, NR3C1, CDK4, CALM1, E2F4, CDC25A, FAIM, ATP6V1D, KDELR3, TEK, TPM1, CD24, GNA12, HSPA4, CHCHD7, NPRL2, POLB, RAI14, HUS1, GLS, PTPRF, RPP38, GCH1, MCOLN1, BTG3, ZMYM2, RFC2, KDM3A, HEBP1, PDPK1, ANKZF1, MINDY1, ALK, NAE1, CEBPG, ABCG2, TJP1, ANKRD55, GAA, UBE2C, ERBB2, MRPS16, GNAI2, ABCF1, WFS1, H2BC12, ADCY3, CLK3, ASL, B4GALT1, CALU, TFG, HPRT1, IDH1, ITGB1BP1, VAMP7, UGP2, PCK2, PLAT, PRPSAP2, TRAFD1, MECP2, TIMM22, PCMT1, HOOK2, CYB5A, IL2, ACOT9, PAX6, TNIP1, SPTLC2, GARRE1, STXBP2, NRBP1, CASP9, DNMT1, TCTN1, TSN, LAGE3, SPRED2, FBXO7, CSNK2A2, E2F1, FBRS, GAPDH, MAPKAPK5, PTPN1, KHDRBS1, GADD45A, USP1, PIP4K2B, FAT1, POLR2I, SLK, FBXO11, ARL4C, SNX13, HOXC9, AIMP2, HES1, PLXNA2, PIK3CA, POLQ, LRRC40, PSMD10, COMT, PIM1, INTS3, DAXX, STAT3, CRKL, F12, BZW2, TNFSF4, COPZ1, DSE, MLLT11, POLR2A, RPN1, ZNF451, GIPC1, ZNF692, TFPI, COL4A5, SPA17, MAP2K5, METRN, ZBTB14, STAM, IMPDH1, ZNF143, KIT, UNC13B, BUB1B, RFNG, FZD5, OXCT1, SET, ID4, HSD17B10, MAP3K7, NIPSNAP1, COPS7A, KAT6B, AIRE, SCAP, PSMB1, CES2, AKR1C2, SEC24B, HSPA5, CDK7, SQOR, INAVA, TTK, IGF1R, DRC8, DECR1, RAB4A, COPS5, G3BP1, ATM, LPAR2, MICALL1, MGST2, PPP4R1, PRMT3, USP22, IDH2, NR2F2, SMARCE1, APBB2, DNM1L, SIRPG, TBC1D31, CALM3, HSP90B1, DDX10, TYMS, SEC61A2, RAB31, PCBD1, BRD2, EIF4G1, TRIB3, SMAD3, BAG3, PRKACA, TBK1, HACD1, EIF4E, MAPKAPK3, INPPL1, ROCK1, PARN, ZNF274, HADHB, FAM20B, HDAC6, CEP57, GRN, CTTN, CHIC2, FDX1, CABIN1, GSTZ1, TM9SF3, ZNF586, RNASET2, GTF2B, BCL7B, PYCR1, TCEAL4, UBE2D3, CYCS, FTSJ1, LRRK2, TFDP1, YES1, MRPS2, SPR, DHRS7, COX5A, BAD, THADA, ERAP2, GLOD4, SPDEF, PRUNE1, PPP2R3A, STK10, ELOA, SYNGR3, EPHB4, UBE2J1, FURIN, TFCP2, MTFR1, TAOK2, SUCLG1, ACBD3, RIPK2, SERTAD3, CEBPD, MEF2C, EIF5, PLEKHJ1, TAF15, BCL2, CA12, NUP85, ITGB4, ZMIZ2, STK3, CASP3, SYNE2, WNT5A, NPM1, IRS1, ARAF, MACF1, SS18L1, PARL, DICER1, STAT5B, TRIP13, ITFG1, CXCL2, CLASRP, FEZ1, EHMT2, PIN1, PRKAR2B, EPHX1, NVL, ETV1, PCSK7, PEX19, DCK, LAP3, ATP2C1, TERF2IP, XPC, EGFR, TRAM2, ELK1, ZMIZ1, WDR7, BLMH, KCNK1, PDIA5, NAMPT, RXRA, ERCC1, KIAA0753, KIF2C, TOMM34, ROCK2, MYDGF, TRAPPC6A, TMEM131L, STAT6, MDM2, TGFBR2, CCDC85B, KAT6A, OGFOD1, GTF2A2, ADO, SCAND1, ABAT, CYP51A1, PRDM1, KLF5, SEC14L1, PPP2R5B, SESN1, GOLIM4, HBE1, MEF2A, CDKAL1, PARP4, GADD45B, LHPP, SMAD1, YME1L1, SACM1L, ATMIN, UBAP1, BTBD3, UFM1, RELA, EBP, LDHB, GABPB1, NR2C2, PEPD, ZNF629, PXN, PBK, LRRC41, ZNF207, CRELD2, TMEM109, SCAF8, MPDZ, SMAD7, PEX12, CSK, KBTBD2, SMARCC1, CLEC16A, TTC3, CCT8, NDRG1, MXI1, HINT1, KDELR2, PIH1D1, VPS72, PPP2R5E, GSS, H2AZ2, ZNF318, CD19, RHOBTB1, CALR, SLC25A13, BLVRA, UXT, TRADD, DUSP11, HIF1A, NUP93, RASA1, MAMLD1, CHEK2, METAP2, PANK4, SLC25A46, MPZL1, TRIP10, ABCC3, SGK1, NR2F6, MAST2, MAP3K20, PRKCA, YWHAZ, IRF9, SMURF1, YTHDF2, SP110, ERBB3, NR2C1, REEP5, NTRK1, NOSIP, NUAK1, PLSCR3, EEF1D, HDAC3, CYP20A1, ADAM15, RXYLT1, ARHGEF5, ZNF589, MTA1, MAP3K14, PECR, LSM5, NSA2, RPS6KA4, SEC24C, CRADD, NBR1, ELAC2, RAP1GAP, IGFBP2, TATDN2, ALDH3B2, RPL22, BLVRB, JAK2, FKBP14, FOSL1, RAB11FIP2, EIF2AK1, FEZ2, ZNF395, QRSL1, FLT1, GSTM2, ADGRG1, PHKG2, TPMT, SFPQ, MAP2K4, ICMT, CYB561, CREB3L2, PLOD3, THAP11, NCAPD2, HSD17B7, ASNS, RPS6KA3, GCFC2, RGS2, BCL10, KHDC4, TM7SF2, RBM15B, CCNF, CDK6, NOD2, NSD2, TIMP1, UGDH, TRAK2, ETS2, FIBP, VPS26A, DHX16, FANCL, ABCF2, POP4, MTERF3, ZRSR2, CLIC4, TNFAIP1, SLC25A14, TUBB4B, WASF3, BAG6, SPAG4, POLD4, AKAP8, ZBTB46, WT1, CDK19, YAP1, HS2ST1, TMCO1, PDHX, VAT1, COPB2, RNF167, ZFX, BCL3, ATF1, ZBTB25, HOXA9, TNFRSF21, FBXO21, GCLC, PURA, HFE, PDLIM1, GHR, EDEM1, RYBP, MSRA, TM9SF2, LZIC, INSR, VEGFA, IL10RB, ANO10, STAT5A, IFNAR2, FOXO1, GPER1, TOMM70, WDTC1, HTRA1, PIK3R4, EIF2B2, SHB, PHKB, SKIC2, RNLS, CIAPIN1, HMGCL, DPYD, TBC1D9B, STAP2, ABCD3, APC, HGS, GGA2, MB, NAT1, WEE1, UBE3B, BAZ1B, CAPN1, PSRC1, MAD2L1BP, MST1, VRK2, MPC2, TCEA1, ITSN1, RPTOR, PARP1, SNX7, MAP3K4, NOTCH1, MYB, TRAP1, FADD, PPIA, TSPAN3, ADRA2C, NIPBL, CAB39, MAP4K3, WIPF2, OXSR1, ABCC1, CDC45, ZC3H4, ASH2L, NR2F1, RAD51C, DHRS2, FDFT1, ALG9, IL4, MALT1, DHX29, BTG1, QTMAN, LIPA, PGM1, MBOAT7, CIAO3, TCIRG1, NAA50, CTRB2, DNAJC15, ACAT2, ARHGEF2, SORBS3, NPC1, CEMIP2, NEK7, STMN1, AP1B1, CEBPB, ANXA1, CDC7, FGFR4, ALDH18A1, TSC2, SLC37A4, JADE2, DHX8, RPA2, PRKACB, CTCF, NEK2, EAPP, HMG20B, CRYZ, COX5B, ERCC3, MAPK1IP1L, PTTG1, ASMTL, EIF1B, PIGB, IKBKE, CD14, TXLNA, SLC25A4, TSC22D3, CXCR4, BCL6, CANX, ALDOC, KMT2A, RNF145, BECN1, FOS, EIF2S2, IKBKG
Column: supp_gr.178194.114_Table_S10.xlsx-LINCS_interactome_96H-Perturbagen
Caption: Supplemental Material

Genes (1155): CLIC4, GM2A, NCOA3, CLSTN1, COPS7A, IGF1R, HS2ST1, TSC22D3, NOS3, PRKCH, MYO10, NFIL3, HDAC6, INPP4B, ETFA, NNT, DDX42, TBXA2R, TSPAN3, EIF4G1, SRSF8, NOTCH1, LAMTOR3, RAP1A, TMEM50A, ICAM3, SCP2, CBLB, USP7, PLP2, SLC25A14, JADE2, POP4, YBX3, GRB10, AURKA, ABL1, PTPN6, TUBB6, CCNA2, LHPP, PLS1, PDIA5, TRAM2, TIAM1, ABAT, POLE2, FRS2, FHL2, HBE1, VPS26A, PPP1R13B, MCOLN1, SPA17, HADHB, ABCB6, GAPDH, KLHL21, JUN, CLTB, ABHD6, CAPN1, CRK, TXLNA, CCND3, RAB21, MAPK1IP1L, SMARCA4, SMYD3, FKBP14, PSMG1, ERBB3, DIPK1A, HACD3, PDS5B, WRN, DDB2, MELK, MALT1, GOLT1B, NPC1, LAGE3, ARFIP2, ST3GAL5, COQ8A, GTF2A2, TXNRD1, UFM1, RAE1, KCTD5, CBR3, SNX13, FANCL, RNF167, PMAIP1, TCERG1, PRPF6, MACF1, TLK2, GMDS, GLRX, SNRPD1, CAB39, IMPA2, GAA, RAB3GAP1, UGDH, NUP88, PDLIM1, NMT1, TFDP1, SKP1, FBXO21, MTF2, INTS3, RALGDS, PAK1, USP6NL, SLC25A46, PTGS2, SCYL3, PCMT1, PPIC, SLC35A1, AKT1, CREB1, CRKL, NSDHL, SMAD3, KHDC4, EFNB3, ABCF3, TNIP1, GMNN, CERK, NGRN, MNAT1, KIT, ZDHHC6, APP, UBE4A, CHCHD7, OXCT1, CEP55, CORO1A, NFKBIE, ERBB2, SMC1A, PTEN, CLASRP, FTSJ1, NISCH, KIAA0753, STAT3, RAP1GAP, KIF14, KCNK1, PLA2G15, PDGFA, TWF2, SUZ12, HSPB1, IFIT5, KLHL9, DFFA, SHC1, TP53BP2, TTF1, DSG2, SKIC8, CDK6, ERLIN1, CDK4, SETDB1, GADD45A, EPHB4, FBRS, TMEM97, HMGCR, PYGL, TXNL4B, MRPS16, COQ3, DLGAP5, EVL, UBE3B, GNB5, TJP1, TSKU, CDC20, EIF4EBP1, AXIN1, TSPAN6, GSTZ1, KEAP1, CHMP6, HTRA1, TBCB, EPB41L4B, COL1A1, BIRC5, ATP2C1, IQGAP1, ETFB, NR1H2, VAV3, MTERF3, CA12, STX1A, RHOBTB1, SETD1B, PHF2, PTK2, EIF5, IGF2BP2, WIPF2, PRCP, WDR6, EDN1, ST7, RPA1, NIT1, CIRBP, ANKRD10, CETN3, NIPBL, VAPB, MYLK, CASK, MYL9, SOCS2, ERCC1, BRCA1, MUC1, ABCF1, AKAP1, NOL3, RFNG, UVRAG, BCL2, POLR3B, DNAJB12, PSME1, RFC5, CANT1, GSTM2, CLCN3, ETS1, WASF3, DHRS7, EED, NIPSNAP1, PPP2R5A, ARNT2, RBM34, CCNA1, PPP2R5E, GFUS, PRKACA, CISH, CSNK2A2, MAN2B1, DAXX, CYB561, GFOD1, PRPF4, STAMBP, PCM1, CDK7, FOXO4, ENOPH1, GPRC5C, MSH6, HDAC2, PPP3CA, ARPP19, CARMIL1, PTPRC, REEP5, FAIM, PPP2R3A, CSNK1A1, EBP, HSD17B11, RPN1, PHKA1, DCUN1D4, KDM5B, TOMM70, TES, CCNB2, BTG2, RASA1, HTATSF1, DUSP6, ZNF589, LYN, GABPB1, TOMM22, CD19, BNIP3L, ZC3H4, BECN1, KDM3A, DMTF1, EZH2, SQOR, TARS1, SLC27A3, UBE3C, ZBTB5, PROS1, PXMP2, DYNLT3, PPP4R1, TBP, NET1, CDC25A, PSMF1, DNM1L, LRPAP1, GFPT1, HYOU1, NUDCD3, BAG3, OXSR1, EPB41L2, CDC42, BLCAP, MARK4, CEBPZ, GNA11, TNFAIP1, ERCC5, H2AZ2, SUPV3L1, PSMD5, MCUR1, ICMT, NR3C1, RAC2, RPP38, H2BC12, NCK1, KDELR2, EBNA1BP2, SATB1, RPIA, TOMM34, PLEKHJ1, DECR1, PTK2B, EPRS1, ATF5, HLA-DMA, RAB4A, ILK, POLG2, CCL2, MLEC, CSRP1, CDK1, ECD, KIF20A, CCDC85B, CIAPIN1, MAPKAPK2, GDPD5, AREL1, MAST2, RUVBL1, EPHB2, MBTPS1, TGDS, MMP2, WDTC1, PCNA, HMOX1, RNH1, PAN2, ABHD4, S100A13, DNAJB2, CAT, SPTLC2, BAMBI, LRRC40, BACE2, GTF2E2, RHOA, FDX1, SLC2A6, RALA, NR2F6, ACAA1, TRAK2, STIMATE, PRAF2, UBR7, MAN2A2, IL4R, ITGB1BP1, TERT, RRP1B, ACSL1, FSD1, RAB31, AURKB, GATA3, LOXL1, IGF2R, ETS2, RBM15B, PRR7, SERTAD3, BNIP3, LIPA, ZNF274, CASP7, ALMS1, SPAG4, ELAC2, MLLT11, ASMTL, ADI1, CNOT4, CD44, NFATC3, DDR1, MAP3K4, SLC37A4, CD14, KLHDC2, BLMH, IL13RA1, IER3, HFE, GADD45B, MSRA, CRTAP, RPS6KA1, CD58, SOX4, HK1, FADD, STAP2, DUSP11, CTNNAL1, SKIC2, DPH2, IGFBP3, CTNS, XPNPEP1, PARL, PLK1, SLC35F2, KIF5C, TIMM17B, ACAT2, VDAC1, CEP57, CCDC92, HDAC4, SWAP70, PRKX, DTNA, SLC5A6, ZBTB14, TLCD3A, MTA1, CSK, RTN2, ZNF672, IFRD2, PRSS23, PCCB, PRKAG2, CFLAR, PPIF, TRIM2, GLOD4, LAMA3, SGCB, MAD2L1BP, SPR, CXCR4, POLR2K, TCEAL4, UTP14A, TIMM9, BAX, RNPS1, CCNB1, UGP2, AGL, POLB, PPARG, MTFR1, PFKL, CDK2, FANCA, SERPINE1, ABCC5, GNA15, PAICS, KAT6B, POLD4, ITGAE, MPZL1, PAK6, LSM6, NOSIP, SHB, RAI14, DDIT4, CDC45, GNAI2, STK10, ADRB2, ACLY, BDH1, FPGS, ALDH7A1, RARA, FUT1, RFX5, ADGRA3, HDGFL3, ADCY9, YKT6, GGA2, TGFBR2, BZW2, ZMIZ1, MYBL2, WDR7, PARP1, PKIG, NPEPL1, PIK3C2B, HES1, SLC2A1, PAF1, HOOK2, ASAP2, HADH, GOLIM4, CASP2, STAT5B, LYPLA1, CEMIP2, EIF1B, ARHGAP1, P4HA2, CMPK1, ATP1B1, CD40, RXYLT1, AMDHD2, CGRRF1, BHLHE40, MGST2, PUF60, PIP4K2B, DHDDS, C5, YTHDF1, CENPE, ECH1, ASL, PRKCQ, GALE, BTG3, COG4, STMN1, EFCAB14, IL1RAP, BLTP2, DDX10, STAT6, EXT1, PGM1, RPA3, TLE1, ASCC3, INPP1, FBXL12, ENOSF1, CCNF, BMP4, HOXA5, SMG7, TBX2, PANK2, PSMD9, TLR4, DHX8, ISOC1, PECR, CASC3, MPDZ, TCEA2, SFMBT1, BAD, LRRC41, ZGPAT, CDKN1B, SLC35A3, NUP85, VAT1, MEST, AARS1, DCTD, TSN, CISD1, CTSV, TMEM131L, DUSP22, SENP5, NCK2, MCM3, EGR1, CHEK2, BTBD3, TCFL5, PGAM1, PCK2, TEX10, DHPS, CHERP, STAT1, STUB1, BTK, PACSIN3, G3BP1, WHRN, CNDP2, LYPD3, HACD1, AKR7A2, TPD52L2, ATP11B, CREB3L2, PTPN1, SLC1A4, IKBKE, GYS1, GTPBP8, RGS2, CLPX, ARHGEF5, FEZ1, KDELR3, MINDY1, TIMP2, HIF1A, DUSP3, EGFR, PIK3CA, LIG1, MAPKAPK3, ELAVL1, MAPK9, BID, NT5DC2, CDH3, RTCA, EPHA3, PCBD1, MEF2C, TBC1D9B, VPS28, CDKN1A, TRAPPC6A, FGFR4, SRRM1, PPP2R5B, TRIB1, LSM5, NUCB2, ZNF451, SCAND1, RRAGA, FYN, DUSP14, HSPA4, GNAI1, DRAP1, SFN, PSMB8, SMARCD2, NVL, IL1B, LAP3, KTN1, SCAF8, SLC25A13, ARID5B, ZW10, ATP6V0B, HLA-DRA, DNAJB6, SMARCC1, MAT2A, EAPP, PLPP1, SPP1, HSPA8, WFS1, COL4A1, ITGB5, NFATC4, ZMYM2, ATG3, PSME2, ACD, PNP, HOXA10, TATDN2, AFF1, DENND2D, LPAR2, SPEN, GPATCH8, APPBP2, GHR, SLC36A1, DSE, GARRE1, SRPRB, CAST, NUP133, SCRN1, COG2, PWP1, FIS1, GPER1, APBB2, UBE2A, MAP4K4, MTHFD2, ID2, SH3BP5, PARN, PSMD2, IKZF1, FOXO3, TOPBP1, ATMIN, TENT4A, MAMLD1, YME1L1, TRAP1, ANO10, DAG1, MRPL19, CDK19, CDCA4, CHEK1, TXNDC9, SCCPDH, LYRM1, AKAP8L, DCK, EGF, TICAM1, RAD9A, HERC6, PMM2, PEPD, FASTKD5, ADO, SMNDC1, PXN, CCND1, ARHGEF2, TOR1A, TFAP2A, HEATR1, PAX8, NFKB2, H2BC5, TARBP1, SESN1, HSPA1A, DUSP4, GNAS, RNMT, TM9SF3, CREG1, ANKRD49, IKBKB, RPS6, SLC25A4, LIMK2, PNKP, COPB2, USP22, SEC61A2, FOXJ3, CTSD, SQSTM1, RBKS, SPDEF, MBNL2, ATF1, CNPY3, TOP2A, PIGB, FZD7, CALU, TIPARP, PLOD3, SPRED2, HEBP1, FAH, BIRC2, PEX19, HSD17B10, TSEN2, VGLL4, FZD1, CDK5R1, DNTTIP2, BPHL, DNM1, SRC, RPF1, USP20, SMC3, SLC11A2, PAK4, NUP62, FDFT1, FBXO7, CCDC86, CPSF4, PHKG2, CTNND1, CCNE2, ELP1, COG7, CYTH1, SOX2, TMEM127, MYCBP, ST6GALNAC2, MBOAT7, IFNAR1, PPIE, SEC24C, SENP6, ZNF629, MPC2, SIRT3, VAMP7, CRELD2, PLCB3, MYC, USP14, MICALL1, TLE3, EDEM1, CASP3, ZNF586, BAZ1B, UBE2C, ELOVL6, PIK3R3, XBP1, PPOX, STX4, FOSL1, ALAS1, DERA, TM9SF2, SNX11, HERPUD1, CPNE3, RHEB, TRAPPC3, CTCF, GRB7, C2CD2L, ENTPD6, KAT6A, CD320, PGRMC1, TCTA, TRIP10, RABGGTA, PSIP1, ATP6V1D, RALB, IDE, LASP1, C2CD2, GPC1, TP53BP1, MMP1, UBE2L6, UBE2J1, ADAM10, SCARB1, DHX29, ERO1A, GATA2, CXCL2, GRHPR, ICAM1, BCL7B, DNMT1, DNAJB1, SDHB, BUB1B, COASY, SUV39H1, PRKCD, TCTN1, ADH5, LBR, PER2, PTPRK, FAT1, PPARD, QRSL1, RFC2, TERF2IP, COL4A5, CAMSAP2, CTTN, PSMD10, ZNF768, RAB1B, TPM1, PTPN12, MEGF9, SNX2, ARL4C, PEX11A, DLD, POLR2I, RSU1, PIN1, CHAC1, TESK1, NCAPD2, LRP4, FBXO11, DDX49, DNMT3A, HMGCS1, PJA1, RB1, ITFG1, RRS1, E2F2, FCHO1, HOMER2, ORC1, ADAT1, RPS5, STXBP2, SYNE2, MAP7, LPGAT1, EPHA2, CBR1, THAP11, NFKBIA, MAP2K5, MVP, SEC14L1, NOLC1, PLXNA2, GNPDA1, KIF2C, PRR15L, TRIB3, FAM20B, FOS, SGK1, SEC24B, CYCS, SIK1, NFE2L2, F12, STXBP1, MYCBP2, PDHX, RPA2, SMC4, GLI2, ACBD3, PARP2, HAT1, NPDC1, HSPD1, PKD1, GRWD1, WASHC5, USP1, TBPL1, PRUNE1, PLSCR1, ZBTB35, MAPK13, NUSAP1, TGFB3, TCIRG1, GRN, RBM6, RELB, ALDOC, SYPL1, SYNGR3, TIMM22, TMCO1, CLTC, WWOX, ZNF395, INSIG1, HMGA2, METRN, ZNF318, PAFAH1B1, SRF, RAB27A, EML3, ACOT9, CDC25B, SLC35B1, PHKB, ZFP36, HMGCL, CEBPD, PLA2G4A, SAP18, SNX7, TSPAN4, XPO7, LGALS8, FKBP4, ALDOA, EXOSC4, SPAG7, PYCR1, CIAO3, ARHGEF12, HMG20B, ARID4B, FAM3C, LRP10, FEZ2, CABIN1, RPL39L, PSRC1, RRP8, CTSL, HPRT1, SACM1L, UBQLN2, VPS72, PIH1D1, ZBTB24, TBC1D31, NPRL2, ETV1, SNX6, NENF, IARS2, ZNF692, PPP2R3C, FAS, MBNL1, NUP93, CHMP4A, MKNK1, MAPKAPK5, LSR, DNAJC15, FZD5, PLEKHM1, ZER1, CHIC2, TNFRSF21, DFFB, STK25, BAZ2B, APOE, PSMD4, TMEM109, SORBS3, PDS5A, PHGDH, P4HTM, RRP12, CCP110, OXA1L, C2CD5, ADGRG1, NRAS, DMAC2L, ERCC6L, NSFL1C, MRPL12, KIFBP, ASAH1, ANXA7, KDM5A, CDKN2A, IPO13, IGHMBP2, PAFAH1B3, SNAP25, HLF, DOK4, LGMN, NFKBIB, PTPRF, CASP10, CEBPA, SLC16A6, DNAJA3, SSBP2, CCNH, NAA50, MRPS2, TRIM13, ME2, WASHC4, RAD23B, SLC75A1, PLSCR3, EPN2, TMED10, GET1, CSNK1E, FGFR2, NUDT9, RAB11FIP2, H2BC21, POLR1C, BCKDHA, TIMELESS, RAD51C, TP53, CHN1, JMJD6, S100A4, NRIP1, CRYZ, SYK, DYRK3, BLVRA
Column: supp_gr.178194.114_Table_S10.xlsx-LINCS_interactome_96H-Target
Caption: Supplemental Material

Paper: PMC4315299 (part 7 of 9)
